Paper: PMC8667367
Gene lists read by software from the paper's tables and supplementary files (Rummagene). Names were converted to human gene symbols, whatever the organism studied; row order is not kept.

Column: 12876_2021_2057_MOESM2_ESM.xlsx-sheet1-S1_200_hypoxia-related_genes_were_acquired_from_the_gene_set_enrichment_analysis_GSEA_website
Caption: were downloaded from the Tracking Tumor Immuno-phenotype website (http://biocc.hrbmu.edu.cn/TIP/index.jsp) (more details in Additional file **2**)  Additional file 2. All immune-related genes downloaded from the Tracking Tumor Immuno-phenotype website
Genes (200): HS3ST1, NCAN, IER3, CSRP2, BGN, LALBA, CP, NOCT, PHKG1, TNFAIP3, MYH9, LARGE1, CITED2, INHA, HAS1, SLC2A3, SRPX, NDST1, CAV1, HACL2, HOXB9, FOXO3, P4HA1, PPP1R3C, CAVIN3, PPP1R15A, HDLBP, TPST2, STC1, SELENBP1, PNRC1, KIF5A, ZFP36, BCAN, TKTL1, CDKN1B, SDC3, GALK1, NAGK, MIF, GPC1, CCN5, JMJD6, CDKN1C, STBD1, AMPD3, VHL, ATF3, HMOX1, DUSP1, MAFF, IGFBP1, ANGPTL4, PRDX5, SLC37A4, WSB1, SULT2B1, F3, ACKR3, MAP3K1, RBPJ, FOSL2, TIPARP, STC2, XPNPEP1, GPC4, KLF7, HK1, DCN, GPI, TGFBI, EDN2, PDK1, CCN2, CA12, CDKN1A, KDELR3, CHST3, RORA, S100A4, CAVIN1, CHST2, IL6, ADORA2B, PKLR, VLDLR, PAM, GBE1, SIAH2, PPFIA4, SLC2A5, BTG1, PDK3, ZNF292, GPC3, EFNA1, BNIP3L, CCNG2, IRS2, PLAUR, COL5A1, TPBG, PGAM2, PGK1, PYGM, CXCR4, DTNA, FAM162A, SDC2, HSPA5, FBP1, B4GALNT2, NFIL3, ADM, HK2, EGFR, PPARGC1A, LXN, NDRG1, JUN, ERO1A, SDC4, GCNT2, ALDOB, KLHL24, TGFB3, KDM3A, GYS1, GAA, TPD52, SLC2A1, RRAGD, PLIN2, ETS1, GLRX, IDS, MT1E, GAPDH, ENO1, CASP6, DDIT3, LDHA, ALDOA, AK4, ATP7A, TES, SERPINE1, ENO3, BCL2, LOX, PGM1, GCK, NEDD4L, TPI1, PFKP, SCARB1, ISG20, DPYSL4, MXI1, MT2A, DDIT4, EFNA3, TMEM45A, PKP1, EXT1, ANKZF1, BRS3, ENO2, NR3C1, GAPDHS, SAP30, NDST2, LDHC, BHLHE40, VEGFA, PRKCA, IGFBP3, PDGFB, SLC25A1, CCN1, B3GALT6, FOS, PGM2, PGF, PFKFB3, KLF6, ALDOC, ERRFI1, PIM1, UGP2, AKAP12, PFKL, HEXA, P4HA2, TGM2, PLAC8, GRHPR, SLC6A6, ANXA2, PCK1

Column: 12876_2021_2057_MOESM1_ESM.xlsx-Data_S2-S2_All_immune-related_genes_downloaded_from_the_Tracking_Tumor_Immuno-phenotype_website
Caption: genes are widely accepted to make research in various clinical studies (See Additional file **1**)  Additional file 1. 200 hypoxia-related genes were acquired from the gene set enrichment analysis (GSEA) website
Genes (177): IDO1, SLAMF6, CD70, PDCD1, DNMT1, HSPA1A, CCL1, HMGB1, CCR5, CD58, CD3G, CCR7, CX3CL1, CXCL3, TLR3, CCL20, TGFB1, CCL24, LAIR1, CXCR4, CCL26, CALR, IFNA16, CCL4, HAVCR1, HSPA13, PRF1, BTLA, TIMD4, TLR1, CXCL1, CXCR3, HSP90AB1, ITGB2, IFNA21, IFNA8, CCL7, TLR5, KLF2, LAG3, TLR7, HSPA9, HAVCR2, ICAM1, IFNA10, CD27, HSPA4, CD28, VEGFA, TNFRSF8, CCL2, TNFSF4, HSPA5, CXCR5, TNFRSF25, CCR10, TNFRSF14, CXCR2, BIRC5, EDNRB, IFNA14, HLA-A, TAP1, GZMB, CXCL9, SLAMF7, CD3D, STAT1, HSP90B1, MICA, CCL11, CCL5, CRTAM, ANXA1, CD3E, CXCL13, IFNA4, TNFRSF4, PDCD1LG2, TLR10, TNFSF8, IFNA2, TNFRSF18, IL12A, MDM2, CSF1, TNFSF15, CXCL5, CCL17, IL1A, CXCL11, CCR4, TIGIT, NECTIN3, IDO2, HSPA6, CD40LG, TP53, CD247, KLRK1, VSIR, B2M, IFNA1, MAGEA4, HSPA2, CD40, CXCL12, LGALS9, CCR6, IRF5, CADM1, SLAMF9, IFNA7, TNFRSF9, TNFSF14, TNFSF9, NOS2, IL13, IFNB1, NT5C, CCL19, HSPA12A, CD274, IL4, CD160, CCL21, HSPA8, NOS1, IFNA6, EZH2, TLR6, ARG2, SLAMF1, SMC3, HSP90AA1, RAET1E, CXCL10, IFNA17, CD244, ICOS, TNFSF18, TLR8, IL10, CCL3, NOS3, IFNA5, TLR9, PDIA3, TLR2, VTCN1, IFNG, HSPA14, TLR4, IFNE, IL2, IL1B, IFNA13, HSPA12B, CD48, RAET1G, ICOSLG, CD2, TNF, IFNW1, CCL22, MICB, SLAMF8, CTLA4, CD226, CXCL16, CXCL6, ARG1, IL12B, CXCL2, HSPA1B, CCL28, CXCL8
